Paper: PMC12901160
Source: Rummagene, which extracts columns of genes from supplementary tables. Genes are given as human symbols even where the study used another organism, and not in the table's order.

Column: 41467_2026_69069_MOESM4_ESM.xlsx-SupplFigure4-Supplementary_Figure_4b
Genes (18): CD38, CPT1A, CS, LDHA, MT-ATP6, MT-ATP8, MT-CO1, MT-CO3, MT-ND3, PDK1, SLC1A5, SLC2A1, SLC2A3, SLC38A1, SLC38A2, SLC38A5, SLC3A2, SLC7A5
